Paper: PMC12804605
Gene lists read by software from the paper's tables and supplementary files (Rummagene). Names were converted to human gene symbols, whatever the organism studied; row order is not kept.

Column: research.1045.f1.docx-0-HDAC4-mus
Genes (13): PRDX6, PAFAH1B3, SCP2, FASN, ACAA2, ACAT1, LPCAT3, DLAT, CREBBP, NAT10, HADHB, HADHA, AARS1
